Paper: PMC7617544
Gene lists read by software from the paper's tables and supplementary files (Rummagene). Names were converted to human gene symbols, whatever the organism studied; row order is not kept.

Column: EMS203854-supplement-Supplementary_Material.pdf-10-CLU
Genes (6): CFD COL1A2 FBLN1 GPC3 PDGFRA SERPINF1

Column: EMS203854-supplement-Supplementary_Material.pdf-10-KLF1
Genes (5): BLVRB CA1 FCER1A HBD THY1

Column: EMS203854-supplement-Supplementary_Material.pdf-11-Unnamed_3
Genes (5): CD38 ITGA6 KIT MPL THY1

Column: EMS203854-supplement-Supplementary_Material.pdf-24-Unnamed_0; EMS203854-supplement-Supplementary_Material.pdf-25-Unnamed_0
Genes (11): ARMH1 CAT CD74 GSTM5 HOPX HSPA1A IGLL1 MYB PLCG2 SERPING1 VAMP8

Column: EMS203854-supplement-Supplementary_Material.pdf-24-Unnamed_1; EMS203854-supplement-Supplementary_Material.pdf-25-Unnamed_1
Genes (5): FCER1A H1-10 HLA-DRB1 HLA-DRB5 SPINK2

Column: EMS203854-supplement-Supplementary_Material.pdf-51-DAPI_transcripts
Genes (34): ACTA2 AGER BANK1 C1QB CAV1 CCL21 CD14 CD4 CFD CLU COL1A2 CSF3R CXCL12 FABP4 FBLN1 FOSB G0S2 GJA5 GPC3 IL7R KITLG LAMP3 MARCO MYH11 PDGFRA PDGFRB PECAM1 PRF1 PTPRC RTKN2 SERPINF1 SFTPD VCAN VWF
